Paper: PMC3979739
Source: Rummagene, which extracts columns of genes from supplementary tables. Genes are given as human symbols even where the study used another organism, and not in the table's order.

Column: pone.0094102.s003.docx-0-symbol
Caption: Hypergeometrical score of lipid related transcripts during differentiation. Agilent microarray data shows regulatory activity in fatty acid desaturation and elongation as well as changes in plasmalogen synthesis and degradation. Comparisons were made for day 4 versus day 1 (d4) and for day 5 versus day 1 (d5). Blue color indicates a significantly lower value following differentiation while red indicates significantly higher values.(DOCX)  Click here for additional data file
Genes (103): EIF2S1, CXXC1, HSPA5, SEC31A, ATG10, AARS1, OS9, UBE4B, EIF2AK2, ATF6, GFPT1, ETNK1, CEPT1, WFS1, CREB3, SSR1, VCP, SERP1, CTDSP2, MYDGF, EDEM1, WIPI1, SLC27A1, SHC1, CALR, XBP1, DNAJB9, DCTN1, PTPN1, EIF2AK3, EXTL3, PISD, PPP2R5B, CCL2, ATF4, VAPB, FKBP14, PDIA6, GSK3A, SRPRB, BAK1, TLN1, CTH, YOD1, HERPUD1, CREB3L2, DDIT3, TATDN2, DERL2, HDGF, USP19, CUL7, CHAC1, PPP1R15A, AMFR, NIBAN1, DERL3, SCAMP5, BAX, ERO1A, HSP90B1, SYVN1, AIFM1, DDX11, MBTPS1, SULT1A4, YIF1A, NFE2L2, ATP6V0D1, EIF2AK4, LMNA, CCND1, ETNK2, BCL2, ATF3, TPP1, CXCL8, PDIA5, CHKA, TSPYL2, PCYT2, GSK3B, ASNS, DNAJB11, HYOU1, ZBTB17, CCDC47, MBTPS2, ERN1, ACADVL, CERT1, DNAJC3, DERL1, ADD1, CHKB, KLHDC3, ARFGAP1, GOSR2, SRPRA, PPP1R15B, DNAJC10, PREB, TP53
